Source: Rummagene, which extracts columns of genes from supplementary tables. Genes are given as human symbols even where the study used another organism, and not in the table's order.

Genes (10): RAB12, CRISPLD2, TNFRSF11B, CDH6, ISLR, LIMCH1, TSPAN18, GPX7, BGN, GAS7
Column: cddis2013480x13.doc-0-Gene_symbol
Caption: Click here for additional data file

Paper: PMC3877551
